Paper: PMC12443272
Gene lists read by software from the paper's tables and supplementary files (Rummagene). Names were converted to human gene symbols, whatever the organism studied; row order is not kept.

Column: pone.0329560.s001.xlsx-Sheet1-Unnamed_1
Genes (60): TNNI2 KIAA1549 ZNF529 MICAL1 OAZ1 ZNF429 ZNF221 MIB1 LGALS1 EEF2K SMARCAD1 CYTH4 ZFP82 DCUN1D4 KDM5B CD300LB ALS2 ATP2C1 ITGAM ZNF140 VSIR S100A4 ZNF248 RGS19 CD300C IL1RN ALOX5AP IRF8 C1orf162 MPEG1 ZNF84 DEPTOR ZNF233 GPR132 KLHL23 HCLS1 ZNF382 PPM1H ZNF737 MYOZ3 UBFD1 DOCK7 HTR7 GOSR1 LILRB4 ZNF566 TRIM5 UNC93B1 ZSCAN12 ZNF571 INTS13 LST1 LAPTM5 KIT ITPK1 ITGAL TK2 LY86 ZNF10 NEDD4
